Source: Rummagene, which extracts columns of genes from supplementary tables. Genes are given as human symbols even where the study used another organism, and not in the table's order.

Genes (8): CD34, GAPDH, KRT14, KRT15, KRT19, LGR5, SOX2, SOX9
Column: 12917_2022_Article_3420.nxml--Gene_name
Caption: of cDNA were assessed using a NanoDropTM One. The quantity of cDNA was approximately **1**  The primers of HFSCs markersGAPDHCD34K14K15K19LGR5SOX9OCt4SOX2

Paper: PMC9377108
